Source: Rummagene, which extracts columns of genes from supplementary tables. Genes are given as human symbols even where the study used another organism, and not in the table's order.

Genes (9): ETV4 FGFR3 POU5F1 WNT11 LFNG PAX2 LIN28A CLCNKA ACTB
Column: 13023_2025_3833_MOESM2_ESM.docx-0-Gene

Paper: PMC12145589
